Paper: PMC8582303
Source: Rummagene, which extracts columns of genes from supplementary tables. Genes are given as human symbols even where the study used another organism, and not in the table's order.

Column: peerj-09-12353-s005.csv--TF
Caption: The upstream TF downloaded from miRNet  Click here for additional data file
Genes (5): HNF4A NFKB1 SMAD3 SMAD4 TP53

Column: peerj-09-12353-s001.xlsx-15b-ABCD2
Caption: The target genes of microRNAs downloaded FROM miRNet  Click here for additional data file
Genes (250): ABCC12 ABHD15 ACADSB ACBD3 ACBD5 ADAM9 ADH1C ADNP AKAP11 AKR1C2 AKR1C3 ANKRD27 ARHGAP18 ATP1A1 BACH2 BAZ1B BCORL1 BHLHE22 BPTF BTG2 C5orf22 C6orf120 C6orf89 CA5B CABP7 CACNA1B CACUL1 CAMTA1 CAPN6 CASK CBFA2T3 CBLN2 CCDC117 CCND2 CCND3 CD164 CDK6 CDKN1A CHST2 CMAS CNTLN COL12A1 COL14A1 CPS1 CPSF7 CSGALNACT2 CSRNP3 CTSA CUL2 CXCL2 CYP51A1 DCTN6 DDAH1 DDIT4 DEPTOR DFFA DLG1 DNAJB4 DYNLT1 EFNA4 EIF4EBP2 ELF1 ELL2 ENSA ETNK2 EXOSC2 FAM171A1 FAM204A FAM217B FAR2 FASN FOXK1 FTL GABRB1 GALNT11 GEN1 GLO1 GLRX5 GON7 GSR HELZ HEYL HIBCH HNRNPA0 HNRNPA1 HNRNPF HSP90B1 HSPA9 HUWE1 IFI44L IFT52 IGF1R IGF2BP1 IL20RB IPO8 IREB2 IRS4 ISG20L2 ITGA1 ITPRID2 KBTBD2 KHSRP KIAA0232 KIF1A LMAN1 LPCAT1 LPCAT4 LYSMD3 MAP3K1 MAT2A MATCAP1 MCL1 MCM7 MCMBP MED1 MIER3 MINK1 MKNK2 MOB1B MORF4L2 MRPS35 MTPN MTR MUC15 MXRA7 MYH9 MYPOP N4BP2 NCAPG2 NEURL1B NFAT5 NFE2L2 NID2 NLGN2 NNT NRG4 NUP50 ODC1 PABPN1 PAXIP1 PBRM1 PCCA PDE3A PDE4D PDRG1 PDZD8 PIK3R4 PISD PKN2 PLAG1 PLAGL2 PLEKHA3 PMAIP1 POLR1A POLR3B POT1 PPP1R13B PRICKLE4 PRKAG1 PRKX PRLR PTBP3 PTPRF QTMAN RAB3B RAB5B RBBP6 RBM26 RBM28 RECK RECQL RER1 RETREG2 RLIG1 RND2 RNF157 RPL36 RPS13 SCD SDCBP SFPQ SGPL1 SIRT4 SKIC8 SLC25A12 SLC30A6 SLC4A7 SLC4A8 SLC7A2 SLITRK6 SMC1A SNX16 SOBP SPEN SRPK2 ST6GAL2 STAG1 STIL STK3 STRADB STX11 SULT1C2 SULT1E1 SUMF2 TAF8 TAOK1 TAP2 TBC1D13 THBS1 THRB THSD7A TM9SF2 TMED3 TMED4 TMED7 TMEM107 TMEM168 TMEM50A TMEM64 TNIP3 TNRC6A TOR1A TOX4 TRIM31 TXLNA TXNRD1 UBE2Q2 UHMK1 USP10 USP19 UXS1 VPS13D VPS37C WEE1 XIAP XPC ZBTB37 ZC3H11A ZC3H12B ZNF202 ZNF268 ZNF28 ZNF292 ZNF391 ZNF397 ZNF581 ZNF644 ZNF708 ZNF726 ZNF774

Column: peerj-09-12353-s001.xlsx-299-ACTC1
Caption: The target genes of microRNAs downloaded FROM miRNet  Click here for additional data file
Genes (135): ANXA2 ANXA5 APP ARHGAP29 ARIH1 ARL5B ARL6IP1 ATG5 ATP6V1A BAZ2A BLTP2 CALU CCNI CDC25B CDCA7 CDKN1A CERS2 CLPB CNKSR3 COL1A1 COL4A1 COPB1 CPXM2 CREBZF CREM CTDNEP1 CTSB DCAF16 DCTN4 DCUN1D5 DDX24 DNAJC5 EDEM3 EIF1AD EMP1 ERRFI1 EXOC7 FEM1B FHL2 FN1 FOLR1 GPX4 H2AZ2 H3-3B H3C7 HAX1 HDAC4 HDGFL3 HIF1A HIPK1 HNRNPH3 HOXB13 IFT80 IGF2 IGFBP5 KLF3 KLHL42 LACTB LDLR LEPR LIMA1 LRATD1 LRRC15 LUM MAN2A1 MAP3K8 MED28 MPHOSPH8 MTPN NEUROD1 NFIL3 NSD1 NUP35 OSER1 PDLIM5 PFN1 PHAX PLXNC1 POLE3 POLQ PPP1R12C PRMT9 PRNP PRPF40A PSPC1 PUM2 RAB10 RAB21 RB1CC1 RECK RGL2 ROBO1 SAE1 SCAMP5 SCARB2 SEC63 SERPINE1 SFT2D2 SGK1 SIAH2 SLC35A1 SLX4 SOCS3 SOD2 SOX4 SP1 SPP1 SSRP1 STRN STX16 TAF13 TBC1D1 TBC1D2B TCERG1 TCTN1 TEAD1 TENT4A TMEM132D TMEM178B TNFSF15 TNRC6A TNRC6B TPI1 TPX2 TSLP TTBK2 TTC39C TVP23C UGP2 UQCC5 YAP1 ZBTB10 ZNF197 ZNF217 ZNF256

Column: peerj-09-12353-s001.xlsx-337-CASP1
Caption: The target genes of microRNAs downloaded FROM miRNet  Click here for additional data file
Genes (86): ACTR3 ACTR5 APOL6 ATP11A BEST3 C1orf210 CDC42BPG CDKN2AIP CLDN1 CNN3 COIL COMMD2 COQ7 CPEB2 CRIM1 CSNK2A1 DDX3X DDX6 ESRP1 FHL1 FPR1 FXR1 GAS7 GDF7 GPRIN2 HOPX IBA57 IFIT3 ITPRIPL1 KIF1C KPNA6 L2HGDH LIN9 LNPK LOX MBD2 MTA3 MTF1 MZF1 NFATC3 NXPE3 OPRM1 PANK3 PCGF2 PDGFRB PIGN PKN2 PLEKHG7 PURB RAP1A RDH11 REL RICTOR RNF41 RNMT ROBO4 RUNX1T1 SESN3 SMIM14 SNRPD1 SNX16 SPN SRPX2 STAT3 TBC1D13 TBCK TENT4B TFAM TGFBR1 THBS2 TMEM236 TMEM248 TRABD2A TRPS1 TRPV2 TSPAN3 USP3 VASH2 ZDHHC15 ZDHHC23 ZFP30 ZNF107 ZNF326 ZNF347 ZNF652 ZWILCH

Column: peerj-09-12353-s001.xlsx-379-ADM
Caption: The target genes of microRNAs downloaded FROM miRNet  Click here for additional data file
Genes (114): ACBD7 ACTR3B ACTR3C ADM AGO4 ALDH3A2 ALG9 AP1G1 ARRDC2 ATP1B3 ATRNL1 AZIN1 B2M BMI1 BRD4 C5orf24 CANX CAPZA2 CCDC74A CCDC74B CD226 CERT1 CHP1 COMMD3-BMI1 COPS4 COX7B CPE CRY1 DNAJC16 DYRK2 EGLN1 ELK4 ENPP2 ERRFI1 ETF1 ETNK1 FBXW7 FEM1A FNIP1 FOXN2 FSD1L FXR1 FYTTD1 FZD6 GIN1 GLCE GLO1 GLS GNA13 H3C10 HIC2 HOXA10 IGF1R IGFBP5 INSIG1 JAZF1 LENG9 LRRC1 MAP1B MGP MIPOL1 MMADHC MYL12B NETO2 NRF1 NUDT7 NXPE3 OTUD3 PGBD4 PHLDB2 PM20D2 PMAIP1 PPP2R1B PRPF8 PTAR1 PTGS2 RAB11FIP1 RAB3IP RABAC1 RAP1B RHOB RHOQ RNF144B ROCK2 RORA RSL24D1 RSRC2 SAMD4A SCG5 SCML2 SGMS1 SH3TC2 SHOC2 SIKE1 SKP1 SOCS1 SPRED1 SPTY2D1 ST13 SYPL1 TCIM TFDP1 THBS1 TJP1 TMEM33 TMEM50A TRIM2 TUBD1 UBE2K YME1L1 ZNF449 ZNF460 ZNF652 ZNF789

Column: peerj-09-12353-s001.xlsx-454-ACVR1
Caption: The target genes of microRNAs downloaded FROM miRNet  Click here for additional data file
Genes (1038): ABCD2 ABCG8 ACAD8 ACADSB ACBD5 ACIN1 ACP6 ACSL3 ACSL4 ACTR10 ACVR2B ADARB2 ADM2 ADNP AGL AGO3 AGO4 AGPAT3 AHRR AK2 AKAP11 AKIRIN2 ALDH3A2 ALDOA ALDOC ALG13 AMMECR1 ANG ANKFY1 ANKHD1 ANKIB1 ANKRA2 ANKRD50 ANKRD52 ANKRD66 ANKRD9 AP1G1 AP3B2 APH1A APOL6 AR ARAP2 ARHGAP1 ARHGAP12 ARHGEF26 ARID4B ARID5B ARK2N ARL17B ARL4A ARL4C ARL6IP1 ARL6IP6 ARMCX2 ARPC1A ARPC2 ARSA ARSB ASAP1 ASAP2 ASB16 ASF1B ASGR1 ASH1L ASPM ATF7 ATF7IP ATG16L1 ATMIN ATP11A ATP11B ATP11C ATP1B3 ATP2C1 ATP6V0D1 ATP6V0E1 ATP6V1B2 ATP6V1C1 ATRAID ATXN1 ATXN10 ATXN3 AVL9 AZIN1 B4GALT5 BAG5 BAHCC1 BAMBI BCAT1 BCL2L11 BCL2L15 BCL2L2 BCLAF3 BCOR BHLHE40 BICD2 BIRC6 BLCAP BLTP2 BMERB1 BMP3 BNIP3 BROX BRWD1 BTBD3 BTF3L4 BTG1 BUB1B C2CD5 C2orf15 C3orf18 C4orf36 C6orf120 C6orf62 CA12 CADPS2 CALM2 CAMSAP2 CAMTA1 CAND1 CAPN1 CAPRIN2 CAV2 CBFB CBX2 CBY1 CCDC126 CCDC134 CCDC137 CCL16 CCNA2 CCNB1 CCND1 CCND2 CCNG2 CCR6 CCT6A CDADC1 CDC42BPA CDC50A CDC5L CDC7 CDCA4 CDH11 CDK19 CDK2AP2 CDK4 CDK5R1 CDK5RAP1 CDKN1A CDS1 CDV3 CEMIP2 CEP120 CEP152 CEP170 CEP43 CEP55 CERCAM CFL2 CHD7 CHD9 CHEK2 CHERP CHIC1 CHMP3 CILK1 CINP CKAP5 CLCN3 CLCN5 CLDND1 CLEC12B CLIC4 CLIP1 CLN6 CMPK1 CNBP CNOT1 CNOT4 CNOT6 CNST COA3 COX10 COX20 CPEB2 CPEB3 CPEB4 CPS1 CRAMP1 CREB5 CRLS1 CSNK1A1 CSNK2A1 CSPP1 CSRNP3 CTDP1 CUL3 CUL5 CUTA CXCL12 CYB5D1 CYLD CYP20A1 DAAM1 DAD1 DAPK1 DCBLD2 DCP2 DCPS DCTPP1 DCUN1D3 DDAH1 DDI2 DDR2 DDX17 DDX3Y DDX5 DDX6 DEPDC1 DGKH DHX30 DHX57 DICER1 DLC1 DLG5 DNAJA1 DNAJB4 DNM2 DPP8 DPY19L1 DPYSL2 DSC2 DSEL DSTYK DTX4 DUSP10 DUSP18 DUT DYNC1LI2 DYNC2I2 DYNLL2 DZIP3 E2F1 E2F7 EBPL EDIL3 EDN1 EFNA5 EFR3A EGFR EGLN3 EHHADH EHMT1 EIF2AK1 EIF3A EIF3E EIF3F EIF3I EIF4E2 EIF4EBP2 EIF4G2 EIF4G3 EIF5B ELL2 ENPP2 ENPP4 ENPP5 EOGT EPC1 EPC2 EPG5 EPHA4 ERBIN EREG ERP44 ESR1 EXOC4 EXOC5 F2RL1 FAM114A1 FAM120A FAM120AOS FAM135A FAM216A FAM217B FAM47E-STBD1 FAM91A1 FASTK FBN2 FBXL18 FBXO10 FBXO28 FBXO33 FBXO34 FEM1B FEM1C FEZ2 FIG4 FKBP10 FKBP2 FKTN FLNC FLYWCH2 FMR1 FNDC3A FOSL1 FOSL2 FOXJ3 FOXK1 FOXL2NB FOXQ1 FRK FSD1L FSTL1 FSTL5 FXR1 FZD6 G0S2 G3BP1 G3BP2 G6PC1 GALNT4 GAN GATC GDA GFPT1 GID4 GIGYF2 GMFB GNAI3 GNPTAB GP2 GPBP1 GPR161 GPR75 GPR82 GPRC5A GRAMD4 GRB10 GRSF1 HABP4 HADHA HADHB HBP1 HCFC2 HELB HELZ HERPUD1 HIPK2 HIPK3 HMGA2 HMGCS1 HMGXB3 HOXA5 HOXB3 HOXD1 HOXD11 HOXD9 HPRT1 HSF2 HSPA8 HUWE1 IER3IP1 IFITM1 IFNLR1 IGF1R IGF2 IGF2R IGFBP5 IL1RAP IL23R IL5 IL6ST IMMT IMPDH1 INSIG1 INTS3 IPMK IPO9 IQGAP3 IRF1 ITGB8 ITM2B ITPK1 JADE1 JARID2 JMY KBTBD6 KCNB1 KCNJ10 KCNQ5 KCTD10 KCTD12 KCTD20 KCTD3 KDELR1 KDELR2 KDM2A KDM3A KDM3B KIAA0319L KIAA1191 KIF13A KIF14 KIF1A KIF5A KLF2 KLF3 KLF6 KLF7 KLHL15 KLHL20 KLHL21 KLHL28 KLHL36 KLRD1 KMT2A KMT2C KMT2D KREMEN1 KRIT1 LAMC1 LARP4B LCLAT1 LDHB LDHD LDLR LDOC1 LEFTY1 LGALSL LIFR LIG4 LILRA2 LIN7C LIPA LMBR1 LMBR1L LMBRD2 LMLN LMTK2 LONP2 LONRF1 LONRF2 LONRF3 LPGAT1 LRP6 LRRC8D LSM14A LTBR LTN1 LUC7L3 LYPLA1 LZIC M6PR MACF1 MAML1 MANBAL MAOA MAP3K9 MAP4K5 MAP7 MAPK1 MAPK13 MAPK6 MAPKAPK5 MAPRE1 MAPRE3 MARCKS MASTL MAT2B MAVS MB21D2 MBD4 MBNL1 MBNL3 MCC MCL1 MCM7 MDFIC MDM4 MED12 MED17 MED18 MED8 MET METTL2A MFF MFHAS1 MGAT4A MICOS10 MID1IP1 MIER1 MIER3 MIGA2 MINPP1 MLEC MLLT10 MLLT6 MMGT1 MOCS2 MREG MRPL37 MRPL52 MRPS25 MRPS35 MSANTD4 MSL1 MSL2 MSMO1 MTHFD2 MTMR4 MTMR9 MTPN MUC16 MYBL1 MYH11 MYH14 MYLIP MYO1D MYO5A N4BP1 NAA25 NAA35 NAA50 NABP1 NACC2 NADK2 NAP1L1 NARS1 NBPF14 NCAPD2 NCKAP1 NCOA2 NCOR1 NDEL1 NDUFA5 NDUFA7 NDUFS1 NDUFV2 NEO1 NF2 NFE2L1 NFIA NFIB NFX1 NFYC NID1 NIP7 NIPA1 NKAP NKAPD1 NOM1 NOTCH2 NPAT NPTX1 NR2C2 NRBF2 NREP NRP1 NUCKS1 NUDT21 NUFIP2 NUS1 OAS3 OCRL ODF4 OGT OLA1 OMD ORC1 OSBP OSBPL8 OTUD3 OTUD4 PABPN1 PAFAH1B2 PAN2 PAN3 PANK3 PAPOLA PARP1 PCF11 PCGF5 PCMT1 PCNP PCSK6 PDE8A PDIK1L PDP2 PDRG1 PDZD11 PEG10 PEX13 PFKFB3 PHACTR4 PHAF1 PHF10 PHF12 PHF20 PIGA PIGG PIGS PIK3CB PIK3R2 PIKFYVE PIM2 PKN2 PLA2G12A PLEKHA1 PLEKHF2 PLEKHH1 PLEKHS1 PLOD2 PMEPA1 PMP22 PNMA5 PNRC1 POC1B-GALNT4 POFUT2 POFUT4 POGZ POLG POLR1B POLR1D POLR2A POLR2D POP7 PPHLN1 PPIG PPP1CC PPP1R10 PPP1R12C PPP1R14C PPP1R15B PPP1R7 PPP2R3C PPP3CA PPP6R1 PPP6R3 PRDM4 PRDX6 PRKAA1 PRKCSH PRMT3 PRNP PRPF38A PRPF4 PRR23A PRRG4 PRUNE2 PSAP PSMB5 PSTPIP2 PTAR1 PTCD3 PTCH1 PTER PTGR2 PTK6 PTP4A1 PTPN4 PTPRG PURA PURB PURG PXK QKI QSER1 QSOX1 RAB10 RAB11FIP1 RAB12 RAB14 RAB1A RAB34 RAB3GAP2 RAB3IP RAB5B RABL3 RACGAP1 RAD23B RAG1 RALGAPB RAN RAP1B RAP2C RBBP6 RBBP8 RBM20 RBM23 RBM25 RBM27 RBM43 RC3H2 RCAN1 RCHY1 RDH11 RDX RFC2 RFT1 RFX7 RFXAP RGMB RLIM RNF103 RNF11 RNF114 RNF125 RNF149 RNF20 RNF213 RNF38 RNF4 RNF41 RNF44 RNGTT RNPEP RO60 ROMO1 RORB RPA2 RPF2 RPL38 RPL4 RPN1 RPP14 RPRD2 RPS11 RPS15A RPS27A RPS29 RPS6KA5 RRAGD RREB1 RRP15 RTN3 RUNDC1 RUNX3 S1PR2 S1PR3 SACK1D SALL3 SAMD12 SAMD8 SAR1B SATB2 SBF2 SCARB1 SCO1 SCP2 SDC4 SEC11A SEC16A SEC23B SEC61G SECISBP2L SERINC3 SERTAD2 SERTAD3 SERTAD4 SESN2 SESTD1 SF3A1 SFT2D2 SFTPA1 SH3BP2 SH3BP4 SHANK2 SHISA9 SIGLEC9 SIK1 SIK3 SKA3 SKAP2 SKIDA1 SKIL SLAIN1 SLC10A3 SLC12A7 SLC16A7 SLC1A2 SLC20A1 SLC25A3 SLC25A6 SLC2A4RG SLC31A1 SLC35E1 SLC35E2B SLC35E3 SLC38A1 SLC38A2 SLC38A9 SLC39A10 SLC39A6 SLC41A1 SLC41A3 SLC46A1 SLC6A6 SLC9A2 SMAD4 SMAD5 SMARCAD1 SMARCD2 SMC4 SMCR8 SMIM14 SMOC1 SMTNL2 SNAP25 SNAPIN SNRPD3 SNTB1 SNTB2 SNX5 SOBP SOCS6 SOX4 SP1 SPART SPATA2 SPHK2 SPTSSA SRGAP1 SRRM2 SRSF1 SRSF2 SSTR2 ST3GAL6 STARD13 STARD7 STAT3 STC1 STC2 STK38 STK38L STK4 STRN3 STX16 STX6 SUGT1 SUMO1 SUN2 SUPT16H SYBU SYNCRIP TAB2 TANC1 TANGO2 TAOK1 TARDBP TASL TBC1D13 TBC1D9 TBCEL TBL1XR1 TBPL1 TCF4 TCF7L2 TENT2 TERF2 TES TET1 TET2 TET3 TFG TGFBR2 TGFBR3 TGOLN2 THAP6 THRA TIMM23 TIMM50 TIMP2 TMBIM6 TMCO1 TMEM168 TMEM242 TMEM64 TMOD3 TMPO TMTC1 TMUB1 TNFRSF10B TNKS TNKS2 TNPO1 TNRC6A TNRC6B TNS1 TP53 TP53INP1 TPP1 TRAP1 TRIB1 TRIM10 TRIM11 TRIM23 TRIM28 TRIM37 TRIM4 TRIM71 TRIO TROAP TRPC3 TRPM7 TSC1 TSC22D1 TSC22D2 TSHZ1 TSLIG3A TSPAN3 TSPAN5 TSPYL1 TTC3 TUBB4B TULP4 TXNIP UBB UBC UBE2D2 UBE2D3 UBE2G1 UBE2K UBE2W UBE3C UBE4A UBL3 UBL7 UBN2 UBR1 UBR5 UBR7 UCHL5 UGDH UGT8 UHMK1 ULK2 UQCR10 UQCRB UQCRFS1 URGCP USP11 USP13 USP25 USP3 USP31 USP32 USP47 UTP20 VAMP3 VANGL1 VAPB VCP VEZF1 VEZT VGLL4 VHL VNN1 VPS13D VPS35 VPS37A VPS37B VPS4B VPS54 WAC WASL WBP1 WDR1 WDR26 WDR31 WDR47 WDR74 WEE1 WIPF2 WNK1 WNK3 XIAP XPO4 YWHAG YY1 ZBED4 ZBTB18 ZBTB38 ZBTB4 ZBTB44 ZBTB7A ZBTB7B ZBTB8A ZC3H6 ZCCHC14 ZDHHC4 ZEB1 ZFAT ZFYVE26 ZFYVE9 ZHX1 ZIC5 ZKSCAN2 ZMAT3 ZMIZ2 ZNF107 ZNF12 ZNF154 ZNF217 ZNF224 ZNF24 ZNF268 ZNF275 ZNF277 ZNF292 ZNF3 ZNF317 ZNF337 ZNF354B ZNF417 ZNF431 ZNF451 ZNF529 ZNF562 ZNF567 ZNF594 ZNF620 ZNF644 ZNF660 ZNF678 ZNF680 ZNF692 ZNF711 ZNF800 ZNF805 ZNF850 ZNFX1 ZNRF3 ZSCAN16 ZSCAN25 ZSWIM6 ZWINT

Column: peerj-09-12353-s001.xlsx-493-ACTB
Caption: The target genes of microRNAs downloaded FROM miRNet  Click here for additional data file
Genes (461): AADACL3 ABHD2 ABLIM1 ACIN1 ACTB ADAM22 ADAMTS1 AFF4 AGTPBP1 AKAP13 ALDH9A1 ALDOA ANKRD52 ANP32B ANPEP AP2A1 ARHGAP5 ARPC1B ARPP19 ASAP1 ATF4 ATP10D ATP13A3 ATP2B4 ATP5MK ATP7A B9D1 BCOR BDH1 BHLHE40 BICD2 BIN3 BRIP1 BTRC C1R CALD1 CALM1 CALM2 CANX CASP9 CBLL2 CBX8 CCDC50 CCDC80 CCN2 CD44 CDH1 CDK14 CDKN1A CDV3 CEBPZ CELF1 CES3 CFHR5 CHD9 CHMP2B CHSY1 CITED2 CKS2 CLDN12 CLDN7 CLIC4 CLPX CNDP2 COL12A1 COL5A1 COPG1 COX14 CRTAP CSDE1 CSNK1E CSRNP1 CTNND1 CTSC CTSD CXCL8 CYB561 CYTH3 DAZAP2 DDB1 DDR2 DDX55 DENND5B DEPDC1 DGCR2 DIAPH2 DKK1 DNAJB9 DRAM1 DUSP1 DYRK4 EFHC1 EIF2B1 EIF3J EIF4A1 ELMO2 EPHX4 EPS8 ESYT1 EVI5 EXOC6B FASTKD4 FASTKD5 FBN1 FBN2 FBXL3 FBXW11 FEM1A FGD6 FGF7 FGFR1 FHL2 FLOT2 FMN1 FNDC3B FNIP1 FOS FOSL2 FOXL1 FOXP4 FREM2 FRMD6 FSCN1 FUBP1 FUT4 FZD3 FZD4 GAS1 GEMIN6 GFPT1 GINM1 GNAT1 GNB1 GNPDA1 GOLM1 GOLPH3L GPR141 GRB10 GRIK3 GTF2F1 GTF2H1 GTPBP10 HAS2 HAT1 HBEGF HELB HGS HHEX HIP1R HMGA2 HMGN3 HMGXB4 HNF4A HNRNPA0 HNRNPF HNRNPU HNRNPUL2 HS3ST1 HSP90AA1 HSP90AB1 HSPA4 HSPA9 HSPB7 HSPH1 IARS1 ICE1 IGF2 IGFBP4 IKZF5 IL12RB2 IL1A IL4R INTS1 IPO9 IQGAP1 ITGAV JADE3 JAG1 JAG2 JMJD1C JUN KCNB2 KCNJ4 KCNJ6 KDELR2 KDM5A KDM5D KIF1A KIF5B KLHL15 KLHL8 KRT7 L1CAM LAMC2 LANCL1 LDLR LGALS3BP LHFPL6 LIF LIFR LMNB2 LPP LRIG1 LRP10 LRRC8B LRRFIP1 LSM14A LYPD6 MAP2 MAP2K7 MAP3K21 MAP7 MAPK6 MAST4 MAT2A MBNL3 MBOAT2 MCL1 MEF2D MIER3 MLF2 MME MOSMO MRPL19 MRPS21 MT2A MTA2 MTIF2 MXI1 MYCBP2 MYH9 MYO10 MYO19 NAMPT NCKAP1 NCOA1 NCOR2 NDUFA10 NDUFB9 NDUFS1 NDUFV3 NFATC3 NID1 NID2 NKRF NKX6-1 NONO NPTN NSF NT5DC2 NTN1 NUCLEOLIN NUDT3 NUP160 NXPH3 OGDH OLR1 OTUD1 PANK1 PAPPA PAWR PCGF2 PCGF3 PCP4 PCSK1 PCSK2 PDCD4 PDE4DIP PDGFC PDPK1 PEA15 PEX1 PEX2 PFKFB3 PFN1 PFN2 PHF3 PID1 PIGA PITPNB PLAGL1 PLS3 PLXNB2 POU2F2 PPFIBP1 PPP1CC PPP1R3B PRKCH PRKDC PRKRA PRMT1 PRPF39 PRRC2C PSMD7 PSME4 PTK7 PTPRF PUM2 PWWP2A RAB21 RAB2A RAB31 RAB3IP RAB5C RAC1 RAD23B RAD51 RANBP17 RASSF8 RB1CC1 RBM23 RHOC RMND5B RNF13 RNF26 ROBO1 RORA RPA1 RPH3A RPL3 RPL37 RPS10-NUDT3 RPS3 RRAGA RSF1 RTL8A S100A6 SARAF SCAF11 SCAMP2 SCD SEC11C SEMA4C SEMA7A SERPINE2 SETD1B SF3B1 SH3GLB1 SH3TC1 SIAH2 SIN3A SKI SKP1 SLC20A1 SLC25A12 SLC38A2 SLC43A2 SLC44A1 SLC7A5 SLFN5 SMAD3 SMARCA5 SMC3 SMG7 SNX9 SOCS5 SP100 SP4 SPARC SPINT2 SPOPL SPRING1 SPTBN1 SRCAP SRRM1 SRSF10 SRSF11 SSBP2 STN1 STOX2 STRAP STT3A SULT1B1 SURF6 SYCE1L SYNE1 SYT4 TBC1D23 TBC1D5 TBC1D9 TDG TFCP2L1 THBS1 THBS2 TIMP2 TMED10 TMEM109 TMEM181 TMEM245 TMPRSS12 TMPRSS2 TNFAIP8 TNFRSF10B TNFRSF11B TNPO2 TNRC6B TOP1MT TPP1 TRA2B TRAK2 TRAPPC8 TRIB3 TRIM13 TRIM2 TRIM27 TRIO TSC22D2 TSN TSPO TTN TUBB TUBB3 TUBB4B UBB UBC UBE2D3 UBE2G1 UBE3C UBR4 USP11 USP12 USP2 USP28 USP9X VAMP3 VCAM1 VEZF1 VLDLR VPS13D VPS35 WAC WBP11 WDFY3 WDR3 WIPI1 WNT5A XPO6 XPR1 YWHAZ ZBED1 ZCCHC14 ZDBF2 ZDHHC15 ZFP36L1 ZFPM2 ZMIZ1 ZNF107 ZNF217 ZNF264 ZNF281 ZNF367 ZNF462 ZNF507 ZNF550 ZNF609 ZNF638 ZNF644 ZNF670 ZNF678 ZNF689 ZNF717

Column: peerj-09-12353-s001.xlsx-494-PTEN
Caption: The target genes of microRNAs downloaded FROM miRNet  Click here for additional data file
Genes (1199): AAMP ABCB6 ABCB7 ABCC5 ABCE1 ABI1 ABL1 ACACA ACO1 ACP2 ACTB ACTG1 ACTR1B ADAMTS1 ADI1 ADIPOR2 ADNP2 ADPGK ADSL AFF1 AFF3 AFTPH AGPS AGRN AHNAK AIRIM AJAP1 AKAP10 AKIP1 AKIRIN1 AKR1C2 AKT1 ALDH9A1 ALG3 ALG8 AMFR AMOTL2 ANKMY2 ANKRD10 ANKRD17 ANKRD40 ANKRD46 ANP32B ANXA11 AP1AR APEX2 APH1A API5 APPBP2 AQP3 ARCN1 ARF6 ARFGAP2 ARFGAP3 ARHGAP12 ARHGAP5 ARHGEF28 ARIH2 ARL2BP ARL4A ARL6IP1 ARL8B ARLN ARMCX3 ARPC1B ARPC3 ARPC5 ARRDC3 ARSJ ASF1B ASH1L ASNS ASS1 ASXL1 ATF3 ATG16L1 ATL3 ATP13A3 ATP6AP1 ATP9A ATXN1 ATXN10 ATXN2L AXL B4GALT1 B4GALT3 BAG1 BANF1 BASP1 BCAS2 BCL2 BCL2L11 BCLAF1 BCS1L BHLHE40 BIRC5 BLCAP BLTP3A BMAL1 BMI1 BNIP2 BNIP3L BRIX1 BSG BTBD3 BTF3 BTG3 BUB1 BZW2 C11orf58 C12orf57 C14orf119 C1D C1orf198 C2CD4A C3orf38 C6orf120 C6orf89 CA2 CACYBP CALCOCO2 CAMTA1 CAND1 CANT1 CAPN2 CAPZB CASD1 CASP2 CAV2 CBR1 CBX1 CBX3 CC2D1B CCDC149 CCDC34 CCDC59 CCDC6 CCDC88C CCND1 CCND3 CCNI CD276 CD55 CDC23 CDC34 CDC42SE1 CDC42SE2 CDC50A CDCA3 CDK2 CDK6 CDKN1A CDKN3 CDS2 CEMIP CENPA CEP120 CEP85 CEP97 CERCAM CERK CERS5 CFLAR CFTR CHD1 CHD4 CHD7 CHEK1 CHMP2A CHMP7 CHORDC1 CHPF2 CHPT1 CHST3 CIMIP2A CITED2 CKAP2 CKAP4 CKS1B CKS2 CLIP4 CLK1 CLPTM1L CLTA CLXN CMAS CMPK1 CMTM6 CNBP CNEP1R1 CNN2 CNNM3 CNOT6 CNPY3 CNR1 COG2 COG3 COL3A1 COL4A1 COMMD5 COPS7A COPS8 COQ10B CORO1C COX6C COX7A2 COX7C COX8A COXFA4 CPA4 CPD CPEB2 CPNE1 CPNE3 CPOX CPSF3 CPSF4 CPT1A CREBRF CREG1 CREG2 CRIPT CRTC3 CRY2 CS CSNK1A1 CSNK1E CTAG2 CTDSP1 CTDSP2 CTDSPL CTDSPL2 CTNNAL1 CTR9 CTSZ CUEDC1 CXCL3 CXCR4 CYB5D1 CYB5R3 CYBRD1 CYCS CYP1B1 CYSTM1 DAG1 DAZAP2 DCAF4L2 DCAF7 DCAKD DCBLD2 DCP1B DCTD DDB2 DDHD1 DDX10 DDX17 DDX24 DENND5A DEPDC1 DERL1 DFFA DHCR24 DHX29 DIMT1 DIO2 DNA2 DNAJA2 DNAJA3 DNAJB1 DNAJB11 DNAJB6 DNAJB9 DNAJC10 DNAJC14 DNAJC2 DNAJC3 DNM1L DOLK DOLPP1 DONSON DPH3 DPM1 DPY19L1 DPYD DPYSL2 DSCC1 DSE DSG2 DSN1 DTL DUSP10 DUSP11 DUSP12 E2F1 E2F7 EDN1 EED EEF1B2 EEF1E1 EFHD1 EFR3A EGFR EID1 EIF1 EIF2A EIF2B2 EIF2S2 EIF2S3 EIF3E EIF3J EIF3K EIF3L EIF4A1 EIF4A2 EIF4EBP2 EIF4G2 EIF5 ELAVL1 ELF2 ELF4 ELFN2 ELK4 EN2 ENAH EOLA2 EPB41L4A EPDR1 EPHB4 ERO1A ERP29 ESD ESRRA ETF1 ETNK1 EVI5 EXOSC1 EXOSC2 EXOSC3 EXOSC8 EXT2 EYA4 EYS F3 FAF2 FAIM FAM114A1 FAS FBLN1 FBXO34 FBXW11 FEM1C FGF5 FIP1L1 FJX1 FKBP1A FN3KRP FNBP1 FNBP4 FNDC3A FOXJ3 FOXM1 FOXO1 FOXQ1 FST FTSJ1 FTSJ3 FUBP1 FUCA1 FUCA2 FYCO1 FZD6 G2E3 G3BP1 G3BP2 GABPB1 GADD45B GALNT1 GALP GAPVD1 GBA2 GCH1 GEMIN2 GEMIN5 GFM1 GFM2 GGA2 GIGYF2 GINS4 GK GLB1 GLCCI1 GLCE GLO1 GLRX3 GLRX5 GLYR1 GM2A GMPS GNA13 GNG10 GNG11 GNL2 GNL3 GNPAT GNPNAT1 GOLPH3 GOLT1B GOPC GPR107 GPR75-ASB3 GPX8 GREM2 GRINA GSTK1 GSTM3 GTF2B GTF2E1 GTF2F1 GTF3C2 GTF3C4 GTPBP10 GULP1 H1-0 HADH HADHA HARS2 HAUS6 HCCS HDDC2 HDGF HEATR5A HEG1 HEXB HIBADH HIC2 HIF1A HIGD2A HINT3 HIPK2 HK1 HMGXB3 HMOX1 HNRNPA3 HNRNPR HNRNPUL1 HOXA10 HPS3 HSBP1 HSD17B12 HSDL1 HSDL2 HSPB8 HYOU1 ID1 IDI1 IFT38 IGF1R IGF2R IGFBP5 IL10RB IL1RAP IL6ST ING4 INO80C INSIG1 INSL4 INTS4 IPO11 IQGAP1 ISCA1 IST1 ITCH ITFG1 ITGA6 ITGAV ITGB1 ITPR1 ITPRID2 JKAMP KAT5 KBTBD4 KCNK1 KCTD5 KDELR3 KDM3A KHDRBS1 KHSRP KIAA0319L KIAA1191 KIF18A KIF20B KIF2A KIF2C KIF5B KLF10 KLF13 KLF3 KLHL12 KMT2D KRT8 KTI12 LAMP2 LANCL1 LAP3 LAPTM4A LARP4 LATS2 LDLR LEMD3 LETMD1 LFNG LGR4 LIF LIG1 LIN52 LIN7C LLPH LMAN2 LMBR1 LMO4 LPCAT1 LRIF1 LRP1 LRPPRC LRRC8A LRRC8D LSM12 LSM6 LTAP1 LYAR LYPD6 LYRM4 MAD2L1 MAD2L2 MAF1 MAFG MAFK MAGEA3 MAGEA6 MAP1LC3B MAP2K1 MAP3K8 MAPK1 MAPKAP1 MAPKAPK2 MAPKAPK3 MAPKAPK5 MAPRE1 MBD4 MCC MCCC2 MCF2L MCL1 MCM2 MCM8 MCMBP MCUR1 MDM4 MED1 MED14 MED20 MED22 MED6 MED7 MEIS1 MEIS2 METTL9 MGAT2 MGST3 MIF MINDY2 MINK1 MIS12 MIS18A MKNK2 MLLT10 MMP2 MMP9 MOAP1 MOB4 MOCOS MORF4L1 MORN2 MPHOSPH10 MPHOSPH6 MRPL1 MRPL10 MRPL17 MRPL21 MRPL37 MRPL43 MRPL44 MRPL47 MRPL50 MRPS10 MRPS11 MRPS16 MRPS17 MSR1 MT1X MTMR14 MYC MYG1 MYH2 MYL6B MYLIP MYO10 NAB1 NACA NARS2 NBAS NCAPG2 NCOA3 NCOA6 NDEL1 NDUFA8 NDUFA9 NDUFAF2 NDUFAF3 NDUFAF7 NDUFC2 NDUFV3 NEIL3 NFE2L1 NFE2L2 NFIL3 NFKBIB NFX1 NGRN NHEJ1 NHLRC3 NHS NIP7 NIPSNAP1 NIPSNAP3A NIT2 NME1 NOL7 NOL8 NOP10 NOP2 NOP56 NOP58 NOTCH2 NPC2 NPEPPS NPM3 NPNT NPTN NR2C2AP NREP NSD1 NTAN1 NTPCR NUCLEOLIN NUDC NUDCD1 NUDT19 NUP210 NUP93 NUSAP1 NUTF2 OAT OCIAD1 ODC1 OGDH OGFRL1 ORC3 OSBP OSBPL9 OSGIN2 OSMR OTUD6B P4HA2 PABPN1 PACS1 PACSIN3 PAK1IP1 PALLD PANK1 PARN PBX1 PBX3 PCNP PCOLCE PDAP1 PDCD10 PDCD5 PDCD6 PDE1A PDE7A PDIA3 PDIA5 PEA15 PEG10 PEX11B PFDN4 PGAM1 PGM2L1 PHAF1 PHF14 PIAS4 PIGC PIM1 PINX1 PIP5K1A PIR PITPNM3 PITX2 PLAC8 PLAGL1 PLAGL2 PLAU PLAUR PLEKHA3 PLEKHA5 PLOD2 PNO1 PODXL POFUT1 POFUT4 POLDIP3 POLR1D POLR2B POLR2C POLR2L POLR3F POMP POU2F2 PPID PPP1CC PPP2R2A PPP2R5C PPP3R1 PPP4C PPP6C PPT1 PPWD1 PRDM4 PRDX4 PRKAA2 PRKAG1 PRKAR1A PRLR PRMT1 PRMT6 PRNP PROS1 PRPF18 PRPF19 PRPF8 PRPS2 PRRC2B PSMB1 PSMB6 PSMC1 PSMC2 PSMC4 PSMD1 PSMD10 PSMD5 PSME3 PSRC1 PTEN PTPN12 PTPN14 PTTG1 PTX3 PWP1 PWWP2A QNG1 QRFPR RAB11FIP1 RAB12 RAB1A RAB20 RAB3GAP1 RAB4A RAB5A RAB5B RABGGTB RAD23B RAD51C RAF1 RALA RALBP1 RANBP6 RAP1B RARG RB1 RB1CC1 RBBP4 RBBP6 RBFOX2 RBM17 RBM22 RBM23 RBM4B RBX1 RCAN1 RCN1 REST REXO2 RGMB RGS16 RHOB RHOBTB1 RIF1 RIOK1 RMI2 RMND5A RNASEK RNF114 RNF115 RNF146 RNF167 RNF182 RNF19A RNF38 RNF4 RNF6 RNPS1 RPL10A RPL12 RPL13A RPL15 RPL18A RPL27 RPL27A RPL35A RPL36A-HNRNPH2 RPL37 RPL39 RPL41 RPL7 RPLP0 RPN1 RPN2 RPP14 RPS14 RPS15 RPS28 RPS6KA3 RPS6KA5 RPS6KB1 RPS7 RRAGD RRAS2 RRM2 RRP36 RRS1 RSL1D1 RSRP1 RTN4 RUFY1 RUMY1 RUSC1 RYK SACM1L SAE1 SALL4 SAMD15 SAP18 SAP30 SARAF SAV1 SCARB2 SCD SCFD1 SCHIP1 SCML1 SCYL2 SDC1 SDC4 SDF2L1 SEC16A SEC23A SEC24B SEC61A1 SEC61G SEL1L3 SEMA3C SEMA6D SENP3 SENP5 SERINC3 SERP1 SETD1B SF3B3 SFT2D1 SFXN1 SGK1 SGMS1 SH3BGRL SHISA5 SHOC2 SIAH2 SKA2 SLC11A2 SLC16A3 SLC17A5 SLC20A1 SLC25A1 SLC25A12 SLC25A25 SLC25A38 SLC25A39 SLC25A43 SLC26A3 SLC2A3 SLC30A5 SLC35A5 SLC35D2 SLC35F5 SLC38A2 SLC38A6 SLC38A9 SLC44A2 SLC48A1 SLC4A7 SLC50A1 SLC61A1 SLC6A6 SLC7A11 SLC8A1 SLU7 SMIM13 SMOC1 SMPD4 SMU1 SNAP23 SNAPIN SNN SNRPB SNX11 SNX14 SNX4 SNX9 SOCS5 SOCS6 SOD2 SOX9 SP3 SPAG5 SPATA13 SPCS1 SPINK6 SPIRE1 SPPL2A SPRING1 SPSB1 SPTSSA SRD5A1 SRGAP2 SRI SRP54 SRPRB SRSF1 SRSF6 SRSF9 SS18 SS18L1 SS18L2 SSB SSR4 ST3GAL1 STAMBPL1 STARD4 STARD7 STAT1 STAT3 STAT5B STC2 STK17B STK38 STK39 STOM STRIP2 STX3 SUB1 SUCO SUMO1 SUPT16H SUPT4H1 SURF4 SWAP70 SYNCRIP SYPL1 TAF12 TAF9 TARBP2 TBC1D13 TBC1D14 TBC1D20 TBC1D9 TBCA TBCE TBL1X TBPL1 TCEA1 TCF20 TDP1 TEAD1 TECPR2 TET3 TFAM TFPI TFPI2 TGDS TGFBR2 TGFBR3 THAP5 THBS1 THOC3 THOC6 THY1 TIMCC TIMM50 TJP1 TK1 TLL1 TM6SF1 TM7SF3 TM9SF1 TM9SF4 TMBIM1 TMED1 TMED3 TMED7 TMEFF2 TMEM101 TMEM106C TMEM107 TMEM109 TMEM123 TMEM147 TMEM165 TMEM178B TMEM181 TMEM203 TMEM208 TMEM209 TMEM219 TMEM237 TMEM41A TMEM42 TMEM45A TMEM64 TMEM70 TMEM87A TMEM97 TMLHE TMOD3 TNFAIP3 TNPO1 TNPO3 TNRC6A TOB2 TOMM6 TOR1A TOR1AIP1 TOR2A TPM4 TPP2 TRAM2 TRAP1 TRIM36 TRIM37 TRIP13 TRPM7 TSC22D1 TSEN15 TSEN2 TSKU TSPAN6 TSPYL4 TTC1 TTI1 TUBB4B TUBD1 TUBG1 TUBGCP3 TWSG1 TXNDC17 U2AF1 UBA2 UBC UBE2A UBE2D2 UBE2E1 UBE2G2 UBE2N UBE2Q2 UBE2V2 UBLCP1 UBR7 UBXN8 UEVLD UFM1 UGP2 UGT2B17 UHMK1 UNKL UQCR10 UQCRC2 URB2 USO1 USP22 USP36 USP53 USP8 UTP15 VAMP3 VAMP7 VAPA VAT1 VAV3 VCF1 VCL VDAC3 VEZF1 VGLL3 VKORC1 VKORC1L1 VOPP1 VPS29 VPS39 VPS41 VPS45 VPS4B VRK1 VRK3 WAC WASL WBP2 WDHD1 WDR1 WDR36 WDR37 WDR43 WDR45B WDR48 WDR74 WDR83OS WIPI1 WLS WNT16 WNT5A XPOT XRCC5 XRCC6 YBX1 YIPF3 YOD1 YTHDF3 YWHAE YY1AP1 ZBED2 ZBED5 ZBTB25 ZBTB35 ZBTB43 ZC3HAV1 ZC3HAV1L ZC3HC1 ZDHHC12 ZDHHC13 ZEB1 ZFAND5 ZFAND6 ZFP36L1 ZFX ZMAT2 ZNF12 ZNF121 ZNF138 ZNF17 ZNF207 ZNF217 ZNF22 ZNF24 ZNF248 ZNF254 ZNF281 ZNF35 ZNF367 ZNF410 ZNF460 ZNF532 ZNF543 ZNF567 ZNF620 ZNF736 ZNF830 ZNF850 ZRANB1 ZRANB2 ZSCAN16 ZWINT

Column: peerj-09-12353-s001.xlsx-655-ADAM10
Caption: The target genes of microRNAs downloaded FROM miRNet  Click here for additional data file
Genes (234): ABHD14B ABHD18 ABT1 ACSL3 ADM ADNP2 AGTRAP AIFM2 AMD1 ANKDD1A ANKRD33B APP ARHGAP6 ARIH1 ARMCX6 ARPC3 ATAD2 BCL2L11 BTBD9 C17orf75 C1orf198 C21orf91 CALM2 CAMSAP2 CANX CAPRIN2 CARNMT1 CASP10 CASP2 CCND1 CCNF CD180 CDADC1 CDC42EP4 CDC50B CDH1 CHSY1 CLDN12 CLDND1 CLEC4E CNBP COL12A1 COMT CREBRF CRNKL1 CTSB CYP1A1 CYP4F11 DBT DCAF15 DDIT4 DDX19B DDX52 DENND5B DERL2 DIPK1A DNAJB9 DPM2 DSN1 DSTN DVL3 DYNC1LI2 E2F7 ELK4 ESD ETFDH EXOC7 FBXW2 FZD6 GABPB1 GASK1B GLMP GNL3 GOLGA1 GPATCH8 GPR26 GPR50 GRPEL2 HIPK3 HNRNPDL HNRNPU IER5 IFNAR2 IGF2BP3 INIP JUN KCNMB1 KDM2A KIF5B KLHDC10 KPNA6 KRT8 LARP1 LBR LNPK LRRC58 MAGI2 MAP3K21 MAPK8IP2 MAVS MED21 MID1 MIGA1 MMP2 MMP9 MRPL58 MSL2 MTMR12 MTPN MYC MYZAP NAP1L1 NCBP2 NCKAP1 NEK7 NHLRC2 NKAP NOA1 NR2F6 NRBF2 NRP2 NRXN3 ORAI2 PACSIN1 PDCD4 PDK3 PDZD8 PEX13 PGBD4 PHACTR2 PIK3CD PPP3CC PPP4R2 PRKAR2A PRPF4 PRR14L PRRX1 PRSS23 PSD3 PSEN1 PTCD3 PTP4A1 PTTG1 PYCR1 QDPR RAC1 RELCH RHOB RNF126 RNF145 RNF40 RO60 RPS17 RREB1 RRM2 RSL1D1 SAMD8 SAR1A SATB1 SCAF4 SCO1 SEC14L5 SEC24A SERAC1 SESN3 SGO1 SHMT1 SKI SKP1 SLC11A2 SLC16A1 SLC23A3 SLC25A28 SLC25A33 SLC30A5 SLC35F5 SLC38A2 SMAD5 SMIM13 SNRNP35 SNX4 SP110 SPIRE1 SPTLC2 STT3A TAB2 TBC1D15 TBC1D5 TBX20 TFAP2C TFPI TGFBR2 THAP1 THUMPD3 TIMM8A TJAP1 TMEM196 TMEM64 TMTC1 TNFRSF11B TNRC6A TOR2A TRIB1 TRIM2 TRIM56 TRIM67 TRIM71 TRPS1 UQCC6 USP10 UTP15 VPS52 VTA1 WDR26 WEE1 XPOT YOD1 YTHDF1 ZBTB34 ZC3HAV1L ZCCHC4 ZDHHC20 ZDHHC24 ZEB1 ZNF100 ZNF107 ZNF385A ZNF431 ZNF490 ZNF514 ZNF610 ZNF681 ZNF695 ZNF850

Column: peerj-09-12353-s001.xlsx-656-BMPR1A
Caption: The target genes of microRNAs downloaded FROM miRNet  Click here for additional data file
Genes (149): AASDHPPT AJAP1 AKAP11 AKAP8 ALKBH5 AMER1 AP2B1 ARGLU1 ARID1B ARID5B ARK2N ARL6IP1 ARSK ASH1L BACH2 BRAP BRI3BP BUB3 CCDC80 CCND2 CCSER2 CD55 CDC50A CEP89 CHAC1 COQ10B CREB1 CRIM1 CRIPT CUL2 CXCL5 DGKH DNAJA1 DNAJC21 EIF2B1 ELK4 EPHA1 EREG EXOC5 EXOC8 FBXW7 FXR1 FYB1 FZD5 G3BP2 GNG5 H2BC12 H3-3B HERPUD2 HHIP HIC2 HOXA11 HOXC4 HSP90AA1 HSPB6 ID4 IKZF4 ITGB8 ITPRIPL2 JCAD KATNAL1 KIAA0408 L1CAM LEPROTL1 LIN9 LMNB2 LONRF3 LPP LRRC31 MDM2 MECP2 METTL8 MGAT4C MOSMO NDUFA2 NEDD4L NFIB NR2C2 NRIP1 NUFIP2 PALLD PDPK1 PEA15 PEX2 PHF8 PNPLA3 PPP3R1 PRMT7 PTP4A2 PURA RAB30 RAB3GAP1 RAB5C RABGAP1 RAI1 REL RNF41 RORA RPUSD2 RRAGC SAR1B SCAMP1 SCOC SEMA3F SGMS1 SH3BP5 SIK3 SIX4 SLC16A1 SLC35F6 SMCR8 SPATA2 SPIN4 SPSB1 SRP9 STARD8 STC2 STK17B STRN SVIP SYNCRIP TAFA1 TAGLN2 TFRC TM9SF3 TMBIM6 TMEM178B TNFSF9 TRIM14 TRIM8 TTC8 TTYH3 UBE2D4 UBE2F UGT2B4 VCL VKORC1L1 WARS2 ZBTB18 ZBTB7A ZDHHC5 ZFP36L1 ZFP36L2 ZFP62 ZNF138 ZNF460 ZNF607 ZNF703 ZXDA

Column: peerj-09-12353-s002.xlsx-DEGs-Gene_symbol
Caption: The raw data of GSE28739 downloaded from GEO datasets  Click here for additional data file
Genes (181): ABI3BP ACADVL ACAT2 AIRIM AJUBA AKAP19 ARHGDIA ARHGDIB ARID5A ASNS ASRGL1 ATP5MJ BUB1 C1orf162 CARD9 CCDC117 CCL2 CCNB2 CD163 CD164 CDC42EP4 CDCA2 CDCA7 CEBPB CENPN CHCHD2 CIART CKS2 CMTM7 CNIH4 COG7 COMT COX6A1 COX7B CPAMD8 CRIPT DIDO1 DNAJC15 DPP7 DUSP2 DUSP5 EBNA1BP2 EGR2 EHBP1L1 ELOC EML4 EPCAM ERICH5 EVI2A F11R FAM162A FCGR2A FCGR2B FKBP5 FOLR1 GCSH GNPTG GOLT1A GRB2 GSTA1 GSTA5 GSTP1 H2AZ2 H2BC15 H4C13 H4C2 H4C3 H4C6 H4C8 H4C9 HAVCR2 HBA1 HBA2 HBB HBG1 HILPDA HINT1 HIRA HSPE1 IFI44L IFI6 IGFBP6 IL10RA IL1B INPP5D KIF2C LAMB3 LAMC2 LAPTM5 LGR5 LRRC59 MACROD2 MELK METRN METTL5 MICAL2 MID1 MPZL1 MRPS17 MRPS33 MSH6 MYCBP MYO19 NASP NDC80 NDUFA1 NDUFB3 NFKBIZ NIPSNAP2 NNMT NSMCE3 NUF2 NUP43 OSR1 OVOL1 PCDHB2 PLEK PLK3 PNRC1 POLA2 POP7 POU2F1 PRDM4 PRSS16 PSAT1 PSPH PTGDS PTPMT1 PURB PYCR1 RAB38 RABEPK RBM33 RFC5 RMDN1 RSRC1 SCEL SCFD1 SCG5 SEC61G SFPQ SGPP2 SIGLEC11 SIVA1 SLC25A16 SMO SMPDL3A SNRPE SOCS3 SOX17 SPC25 SREBF1 SRP19 SSBP1 SSBP3 STAB1 STAT3 STC2 STYK1 SWAP70 SYT13 THEMIS2 TLCD5 TMEM106C TMEM139 TRAPPC6A TRIAP1 TRIM24 TRUB1 TSEN15 UBL5 VSIG4 WAC YEATS2 ZBTB38 ZNF14 ZNF385B ZNF395 ZNF45 ZNF48 ZNF777
